Source: Rummagene, which extracts columns of genes from supplementary tables. Genes are given as human symbols even where the study used another organism, and not in the table's order.

Genes (489): A4GNT, AAGAB, ABCA13, ABCC9, ABHD11, ACACB, ACKR5, ACOT12, ACRV1, ACSM1, ADCY1, ADGRF4, ADGRG3, ADH4, ADH6, ADORA1, AFF3, AHSG, AKAP10, ALDH5A1, ALG10, AMN, ANKRD18A, ANKUB1, ARHGAP20, ARHGEF11, ARHGEF40, ARSB, ARX, ASB15, ASB4, ASIC5, ASPN, ATE1, ATF7, ATF7IP, ATG9B, ATP13A5, ATP2C2, ATP9B, ATXN7L2, B4GALT1, B4GALT6, BAIAP2, BBLN, BCL2, BGN, BRF1, C12orf60, C6orf141, C8B, C8orf34, C8orf58, CA14, CA8, CACNA1A, CACNA1C, CACNA1E, CADM2, CAMSAP3, CAPN8, CAPS, CARS2, CCDC141, CCDC149, CCDC169, CCDC171, CCDC197, CCK, CCL24, CD163, CD200R1, CD244, CD300LG, CD74, CD99L2, CDC42EP5, CDH23, CDH26, CDIN1, CEACAM1, CENPV, CEP295, CERS6, CHRM3, CHRNG, CKM, CLEC10A, CLPTM1, CLRN1, COBL, COG7, COL23A1, COLGALT2, CPLX3, CPM, CRB1, CSDC2, CSMD1, CTNNA3, CTNND2, CTSG, CTXN3, CXCL12, CXCL3, CXCR6, CXorf58, CYP19A1, CYP26A1, CYP2C19, DACT3, DBH, DCN, DGKK, DHX34, DHX9, DICER1, DIP2A, DISC1, DLEC1, DMRTC2, DNPH1, DNTT, DQX1, DRD5, DTNA, DUOX1, DYNC2I1, EFCAB5, EFR3B, EIF3M, EIF4E3, EMSY, ENKUR, ENPP5, EPB41, EPHA10, EPHB1, EPHX1, ESR1, ETNK1, F9, FAM124A, FAM131A, FAM135B, FAM186B, FAM3C, FAT2, FBLN1, FBXO24, FCRLA, FGD4, FGF14, FGF22, FGFR2, FHL3, FOXD1, FOXO3, FOXP2, FRMD3, FRMD8, FSD2, FYRD1, GALR2, GARIN4, GART, GAS7, GCNT7, GDAP1, GDF11, GFI1B, GJA1, GLI4, GLT1D1, GLYATL1, GNA14, GNS, GPC4, GPR173, GPSM1, GPX5, GRAPL, GRIK2, GRM1, GSX1, GUCA2B, GUCY1A2, GXYLT1, GYPE, HAP1, HAPLN4, HAVCR1, HELZ2, HLA-DOB, HLA-DPB1, HMBOX1, HMGA1, HNMT, HOXB7, HOXC9, HPGD, HSPA1L, HSPB2, ICAM1, IFNA1, IGFL2, IL26, IL36RN, IQCH, IRS4, ISYNA1, ITGAX, ITGB8, ITPR3, JUN, KATNAL2, KCNIP2, KCNS2, KDM4B, KDM5D, KDM8, KIAA0040, KIAA1210, KIAA1755, KIR3DL2, KLHL1, KLHL28, KLK2, KLK7, KMO, KPLCE, KRT222, KRT23, KRTAP4-4, LAMA1, LCN15, LCP2, LDB2, LEKR1, LETM1, LGI4, LHFPL5, LHX8, LIN9, LINGO2, LRATD1, LRRC7, LRRN1, LRSAM1, LYLDT1, LYNX1, MAFB, MAP2K7, MAP3K12, MARCHF2, MATN1, MATN3, MAX, MBNL1, MED12L, MEF2C, MEIS1, MEOX2, MET, METAP2, MGST1, MKRN3, MMP16, MNMIP1, MOG, MPEG1, MPZL3, MRPS18C, MS4A1, MTBP, MTCL3, MTFR1, MTSS1, MXRA5, MYH4, MYL2, MYL3, MYO16, MYO1D, MYT1L, NAA16, NAA30, NAALADL2, NALCN, NAP1L2, NCAPH2, NCDN, NCR2, NCS1, NDST4, NENF, NFIB, NIPAL3, NOVA1, NOX5, NPAP1, NPAS3, NPHP4, NPHS1, NR4A3, NRG1, NRG2, NRP2, OLIG2, OR2L2, OR7D2, OSGIN1, OVOL1, PAH, PAK3, PALMD, PARP10, PARVB, PATE2, PAWR, PAXX, PCDH20, PCDHGC3, PDAP1, PDE1A, PDE1C, PDGFB, PENK, PFDN4, PHC2, PHF24, PHKG1, PIK3C2A, PIK3C3, PKD1, PLAAT2, PLEKHG2, PLXNA2, POF1B, POGZ, POU4F3, PPP2R5A, PRKCA, PRKCH, PRKD3, PRL, PRSS55, PSG2, PSMG4, PTPN21, PTPN22, PURG, QRICH2, RAB11FIP3, RAB2A, RAB3B, RAP2B, RAPGEF5, RASD2, RASGEF1A, RAVER2, RAX, RBFOX1, RBM22, RBM48, RELT, RGL3, RGS7BP, RGS8, RHO, RHOC, RNF212B, RPS19, SALL4, SAXO1, SCGN, SCYL2, SEC16B, SEC23IP, SELENOI, SEZ6L, SGCD, SGPP2, SGSM1, SH2D2A, SHE, SHISA2, SHISA9, SHISAL1, SIM1, SIRT5, SKAP1, SLC10A1, SLC13A4, SLC18A1, SLC19A3, SLC1A7, SLC22A31, SLC27A2, SLC2A13, SLC44A1, SLC44A5, SLC5A10, SLC5A2, SLC6A15, SLC8A1, SLITRK5, SLX4, SNN, SNX24, SOX17, SOX18, SOX5, SOX6, SPACA1, SPAG6, SPATA3, SPATC1, SPN, SPTSSB, SRP72, SRSF4, ST6GALNAC4, STEAP1B, STEEP1, STON2, STXBP5L, STYX, SV2C, SYNE2, SYNJ2, SYNPO2, SYPL2, TAS2R7, TBATA, TBC1D25, TCEANC, TCERG1, TECTA, TEX15, TFR2, TLE4, TLK2, TLL2, TLN1, TMEFF2, TMEM114, TMEM275, TNFSF8, TNKS, TNNI3, TP63, TPM2, TPSG1, TRAM2, TRAPPC13, TRIM15, TRIM24, TSHZ3, TSPAN9, TSPYL1, TSSK4, TWF1, TYR, UBA1, UBALD1, UBE3D, UNC5C, UPK1B, USP12, VDAC1, VEPH1, VMA21, VMO1, VWA3B, WDR31, YBX1, ZC3H7B, ZMAT3, ZNF160, ZNF254, ZNF385B, ZNF461, ZNF496, ZNF587, ZNF747, ZNF77, ZNF785, ZNF821
Column: 5211329.f1.txt--symbol
Caption: Table S1: list of upregulated expressed mRNAs in breast cancer bone metastasis samples from the GSE137842 dataset  Click here for additional data file

Genes (308): ABAT, ABCC4, ABHD2, ACADL, ACADSB, ACP3, ACSM1, ACTA2, ACTG2, ADIRF, AGR2, AGTR1, ALDH1A2, ALDH1A3, ALDH3A2, ALOX15B, AMACR, ANAPC15, ANG, ANPEP, ANXA3, AOC1, ARCN1, ARG2, ARHGEF5, ASTN2, ATF3, AZGP1, BANK1, BCAS1, BHLHE40, BTD, C1orf115, C1orf116, CCL2, CCN1, CD151, CDC50B, CEP15, CFB, CHMP4A, CHRDL1, CHRM3, CIRBP, CLDN8, CLPP, CNN1, CNP, CNPY3, CNTNAP2, COCH, CPE, CSGALNACT1, CSRP1, CSRP2, CTBS, CUX2, CYP39A1, CYP3A5, CYTH2, DEAF1, DES, DHCR24, DHPS, DHRS7, DHX38, DICER1, DIXDC1, DMXL1, DPF2, DPP4, DUSP1, DUSP3, EAF2, EBP, EFNB2, EGR1, EGR2, EID1, EIF3G, ELAPOR1, ELOVL5, ENDOD1, EPHX2, EPS8L1, F3, FAM174B, FBLN1, FERMT1, FGFR2, FHOD3, FMOD, FOS, FOSB, FOXO1, FUCA1, FXYD3, GABRP, GALNT12, GDF15, GHR, GLRX3, GMDS, GMPR, GNAL, GNMT, GOLM1, GREB1, GSTT1, GSTZ1, GTF3C1, GULP1, H2BC9, HERC6, HERPUD1, HGD, HLA-C, HOXB13, HPN, HSD17B6, HSPB8, IGF1R, IL1R1, IQGAP2, ITPKB, IVD, JUN, KBTBD11, KCND3, KCNN2, KIF5C, KIZ, KLF15, KLF4, KLF6, KLK11, KLK2, KLK3, KRT13, KRT14, KRT15, KRT17, KRT18, KRT5, LAMA2, LAMP2, LDB3, LMOD1, LSAMP, MAFF, MAOB, MATN2, MBNL2, MBTPS1, MEIS2, MME, MPI, MSMB, MT1E, MT1F, MT1G, MT1H, MT1HL1, MT1M, MT1X, MYBPC1, MYH11, MYL9, MYLK, NAAA, NBL1, NCAPD3, NCKAP1, NDRG1, NDRG3, NEFH, NEU1, NIBAN1, NKX3-1, NPDC1, NPR3, NPY, NR2F1, NR4A2, NUCB1, NUDT4, OBSL1, ODC1, OLFM4, OR51E2, P3H2, PAF1, PAGE4, PAK1IP1, PAMR1, PBXIP1, PCP4, PDE4B, PDE4D, PDE8B, PDIA3, PDPK1, PDZRN3, PEMT, PGM3, PIK3IP1, PLA1A, PLN, PLPP3, PMEPA1, PNO1, PPL, PPP1R10, PRDX2, PRIM2, PRSS8, PTGDS, PTGS2, PTN, PTOV1, PTPN13, PTPRN2, QDPR, RAB27A, RAB3B, RANBP3, RDH11, RLN1, RNF114, RPL10L, RPL14, RPL27, RPL27A, RPL37A, RPLP2, RPS11, RRBP1, RTN1, S100A2, SATB1, SCP2, SEC14L2, SERHL2, SERPINA3, SFN, SFRP1, SGSH, SGTA, SH3BGRL, SIL1, SLC15A2, SLC22A3, SLC35A3, SLC44A4, SLC4A4, SMPDL3A, SMS, SORBS1, SORBS2, SORD, SOX9, SPART, SPDEF, SPINT1, SPOCK1, SQOR, ST6GAL1, STAG2, STEAP4, SV2B, SYNJ2BP, SYNM, SYT17, TACSTD2, TADA3, TAGLN, TAOK3, TCEAL2, TCF21, TECR, THBS4, THYN1, TMED10, TMEM87A, TMPRSS2, TMSB15A, TNFSF10, TPM1, TPM2, TRIM28, TRIM29, TRIOBP, TRPM4, TRPM8, TSPAN1, TSPAN8, TTC38, TUBB2A, UAP1, UBE2J1, VPS52, VWA1, WLS, WNT5B, XBP1, ZFP36, ZNF43, ZNF552
Column: 5211329.f4.txt--symbol
Caption: Table S4: list of downregulated expressed mRNAs in prostate cancer bone metastasis samples from the GSE32269 dataset  Click here for additional data file

Genes (512): AAK1, ABCC5, ABCF2, ABRAXAS2, ACBD4, ACKR3, ACTR2, ADAM12, ADAM17, ADAMTS5, ADCY7, ADGRG6, ADGRL4, ADORA3, AGO2, AHSP, AIDA, AIF1, AKAP9, AKR1C1, AKR1C2, AKR1C3, ALG13, ANAPC2, ANGEL1, ANKRD12, AP1S2, APBA2, APC, APLNR, APOC1, APOE, AR, ARG1, ARID1A, ARPC4, ASF1B, ASNS, ASPH, ASPM, ASPN, ATAD3A, ATM, ATXN7L3B, AURKA, BAZ1B, BCL6, BGN, BICD2, BIRC5, BUB1, BUB1B, CA1, CA2, CAMK2N1, CAPZA2, CASP10, CASP2, CCL18, CCNA2, CCNB1, CCNB2, CCNE1, CCNE2, CCR1, CD14, CD163, CD200, CD36, CD84, CDC20, CDC25C, CDC37, CDC42BPA, CDC7, CDCA3, CDH11, CDH2, CDK1, CDKN2C, CDKN3, CDV3, CEMIP, CENPA, CENPE, CENPF, CEP43, CEP55, CFH, CHD4, CHN1, CHRM2, CKS2, CLU, CNIH4, COL10A1, COL11A1, COL13A1, COL1A1, COL1A2, COL3A1, COL4A1, COL5A1, COL5A2, COL5A3, COL6A3, COPS7B, COPZ2, CORO1C, CRISP3, CSF1R, CSPG5, CSPP1, CTSC, CTSK, CTSS, CTSV, CTSZ, CYP1A1, CYP26A1, CYP26B1, CYP4F12, DBT, DCN, DDIT4, DDX39A, DDX3X, DEFA4, DGCR8, DGKH, DHX9, DIAPH1, DLGAP5, DMD, DNA2, DNAJC7, DND1, DNMT3B, DONSON, DPT, DPYSL2, DTL, DYSF, E2F3, EDNRA, EGFL6, EHBP1, EI24, EIF2S3, EIF5, ELOVL6, ENPEP, ENPP2, ENTPD3, ENY2, EPPK1, ESPL1, EVI2A, EXOSC2, EZH2, F13A1, FABP4, FAP, FBN1, FCGR3B, FLCN, FMO3, FN1, FOXM1, G3BP1, GART, GINS1, GINS2, GJA1, GLRX, GMFG, GNL3L, GPNMB, GPSM2, GRK6, GRP, GSDMB, GTF2H3, GTSE1, H3C10, HAUS2, HBA2, HBB, HBD, HBG2, HBS1L, HCLS1, HJURP, HMGB2, HMMR, HNRNPAB, HOXB7, HOXC6, HOXD4, HPRT1, HPS5, HSPA9, HSPBP1, HSPH1, IBSP, ICAM2, IFI16, IFI27, IFI30, IFNA10, IFT56, IGF2BP2, IGSF6, INHBA, INPP4A, ITCH, ITGA10, ITGAM, ITGBL1, ITM2A, KCNJ2, KCTD12, KIF11, KIF14, KIF15, KIF18B, KIF20A, KIF2C, KIF4A, KIFC1, KLHDC10, KLHL20, KNTC1, KPNA1, KPNA2, KPTN, LAMA4, LAMB1, LAMC1, LAPTM5, LAS1L, LBR, LEF1, LEPR, LGALS1, LHFPL6, LMO2, LOX, LOXL2, LPCAT1, LPL, LRP4, LRRC15, LRRN3, LTBP2, LUM, LY86, LY96, M6PR, MAD2L1, MAFB, MAGEA12, MAGEA3, MAGEA6, MAGI1, MAP4K4, MAZ, MBD4, MCM4, MCM6, MCM7, MCUB, MED1, MED13L, MEF2C, MELK, MEPE, METTL13, MKI67, MMD, MMP11, MMP13, MMP16, MMP2, MMP9, MPO, MPZL1, MRC1, MRC2, MRGBP, MRPL11, MS4A4A, MS4A6A, MTA1, MTCL2, MTF2, MXRA5, NAA15, NAV3, NCAM1, NCAPG2, NCF2, NCOA3, NEIL3, NEK2, NFIX, NGLY1, NIPSNAP3B, NNMT, NOTCH3, NRIP3, NRXN3, NTRK2, NUDT11, NUP62, NUSAP1, ODAM, OGT, OIP5, OLFML2A, OLFML2B, OLFML3, OMD, ORC6, OTULINL, PABPN1, PAK2, PAPPA, PBK, PCBP2, PCLAF, PCNX1, PCOLCE, PCSK5, PDCD6, PDE2A, PDK3, PECAM1, PHTF2, PIDD1, PLCB2, PLK4, PLOD2, PLS3, PLXNA1, PMP22, PNISR, PNN, PODNL1, POLQ, POSTN, PPBP, PPEF1, PPFIBP1, PPM1F, PPP1R14B, PPP2R1B, PRC1, PRKCA, PRPF39, PRR11, PRSS53, PRX, PTBP3, PTPRC, PTPRD, PTPRE, PTPRF, PTPRR, PTPRZ1, PTTG1, PTX3, PUS7, QKI, RAB31, RACGAP1, RAD51, RAD51D, RAE1, RAI14, RAP1GDS1, RAPGEF5, RASGRP2, RASL11B, RBM25, RBM39, RFTN1, RHOBTB1, RNASE1, RNASE3, RNASE6, RNF19A, RNGTT, RPL35A, RRM2, RRP1B, RUFY3, S100A4, S100A8, SCAF4, SDC1, SDC2, SEC14L1, SEC61A1, SELENBP1, SELPLG, SEPTIN11, SERPINA1, SERPINE2, SERPINF1, SERPINI1, SET, SF1, SGK1, SH3BP2, SIGLEC7, SIM2, SKP2, SLA, SLC1A3, SLC25A36, SLC29A1, SLC38A6, SLC39A14, SLC4A1, SLC5A3, SLC6A8, SLC7A6, SLC7A7, SLCO2B1, SLPI, SMC2, SMC4, SMC6, SMYD2, SNAI2, SNRNP40, SPAG5, SPARC, SPDL1, SPDYE2, SPP1, SPTBN1, SRD5A1, SRGN, SSX3, STAB1, STC2, SULF1, SULT1A1, SVEP1, SYDE1, SYNE3, TACC3, TARDBP, TEK, TENT5C, TFRC, TGFBI, TGFBR1, THBS2, THY1, TK1, TMEM106C, TMEM97, TMF1, TMPO, TNC, TNFAIP6, TNS3, TOMM70, TOP2A, TOX4, TPX2, TRA2A, TRAPPC10, TRMT1, TRMT61A, TROAP, TSPAN5, TTC13, TTK, TTPA, TYMS, TYROBP, U2SURP, UBE2W, UBOX5, UBQLN2, UCP2, UGT2B15, URB2, VAPB, VCAM1, VCAN, VDR, VIM, VSIG4, WIF1, WNK1, WNT5A, XPNPEP3, XPO1, ZC3H15, ZC3H7B, ZEB1, ZNF160, ZNF277, ZNF451, ZNF710, ZNF721, ZWINT
Column: 5211329.f3.txt--symbol
Caption: Table S3: list of upregulated expressed mRNAs in prostate cancer bone metastasis samples from the GSE32269 dataset  Click here for additional data file

Genes (782): A1BG, ABAT, ABCA12, ABCC3, ABCG1, ABHD16A, ABI3BP, ABT1, ACAA2, ACAD10, ACKR3, ACOD1, ACOT4, ACR, ACRBP, ACSS1, ACTL8, ACTN2, ACTRT3, ADAD2, ADAM12, ADAM20, ADAMTS20, ADAMTS5, ADCK1, ADGRF1, ADGRV1, ADH1B, ADORA3, ADRA1D, AFAP1L2, AGAP9, AGXT2, AHDC1, AHSP, AICDA, AIF1, ALDH1L2, ALDOB, ALOX5, AMER1, ANK1, ANKRD30BL, ANO8, ANTXR1, AP1G2, APBB1IP, APBB2, APEX2, APOBEC3G, AQP1, ARG1, ARHGAP36, ARHGAP5, ARHGEF10, ARHGEF7, ARID5B, ARMC8, ARNT2, ARPC3, ARPIN, ASAH2B, ASAP1, ASAP3, ASCL3, ASIC2, ATP1A4, ATP1B3, ATXN1L, ATXN3, B2M, B3GAT2, BAHCC1, BCAN, BCAP29, BEND2, BEND7, BICDL1, BIK, BNC2, BOLA1, BRD7, BTF3L4, BTG1, BTNL8, C10orf90, C14orf180, C1QC, C20orf96, C3orf38, C5, C5orf24, C6orf15, C7, C8orf74, C9, CA5B, CACNA1B, CACNA1G, CACUL1, CALB1, CAMK1G, CAMSAP1, CAPZA1, CARMIL2, CASK, CBX2, CCDC198, CCDC70, CCL23, CCL28, CD207, CD24, CD34, CD5L, CD79B, CDADC1, CDAN1, CDC42BPA, CDH4, CDK11B, CDKN2D, CDON, CEACAM8, CEP162, CFAP206, CFL1, CHD5, CHST3, CIMAP1B, CLDN19, CLEC4D, CLINT1, CMKLR1, CMKLR2, CMYA5, CNGB1, CNTLN, CNTN1, COCH, COL1A2, COL3A1, COL5A1, COL7A1, COL8A2, COLGALT1, COPB1, COPZ2, COQ8B, COXFA4L2, COXFA4L3, CPPED1, CPXM2, CRACD, CRACDL, CRACR2A, CREBBP, CRLF1, CRMP1, CRTAC1, CRYBB3, CSAG3, CTCFL, CTLA4, CTSF, CUZD1, CXCL14, CXCR4, DAAM1, DAXX, DCAF5, DDIT4L, DEPDC7, DIO2, DISP2, DLG1, DLGAP1, DLL3, DMAC2, DNAH11, DPF2, DPP4, DPP6, DPT, DPYSL5, DRAXIN, DRICH1, DSG3, DTX3, DUSP21, DUSP7, DYM, EBF2, EDNRB, EFCAB13, EFCAB14, EFEMP2, EFHD1, EFNA2, EFNB2, EGFR, EHF, EIF1AY, EML2, ENTPD4, ENTPD5, EPCAM, EPG5, EPHA1, EPHA4, EPHA5, EPPIN, EPPK1, ERBB2, ERBB4, ERCC6L2, ERICH1, ESRP2, ETV7, EXPH5, FAAP20, FABP6, FAM110C, FAM120C, FAM133A, FAM181B, FAM194C, FAM20A, FAM222B, FAM227B, FAM50B, FAM76B, FAM81B, FAT3, FAXDC2, FBN1, FBXL18, FBXO21, FBXO25, FBXO3, FCHSD2, FCN2, FFAR2, FGF1, FGF2, FGF6, FHL1, FILIP1L, FLI1, FOXD4, FOXK1, FOXR2, FRAS1, FREY1, FRRS1, GABBR2, GABRB1, GAL3ST3, GALNT12, GAS6, GASK1B, GATA3, GBP6, GCHFR, GCNT1, GIPC3, GJB2, GMEB1, GP2, GPR156, GPR17, GPR180, GPR37L1, GPR68, GPRC5B, GREB1L, GRIA2, GRIN1, GRIN2A, GSN, GSTP1, H1-6, H2BC5, HAPLN1, HDAC4, HDLBP, HECW2, HEMK1, HENMT1, HERC4, HEY2, HFE, HINT3, HIVEP2, HKDC1, HLA-DPA1, HMGB2, HOXA13, HOXB2, HS3ST3B1, HSDL2, HYPK, ICA1, ICAM2, IGF1, IGFN1, IGLL1, IGSF3, IHO1, IL12RB1, IL20RA, IL20RB, IL31RA, INHBA, INIP, INTS4, IRAK3, ITGB4, ITGB7, ITIH4, ITSN1, JAM2, JMJD6, JPT2, KANK2, KCNA10, KCNC3, KCND3, KCNE4, KCNIP3, KCNJ4, KCNJ6, KCNK9, KCNMA1, KCNV1, KCTD4, KDM4C, KDSR, KHDC4, KIF2A, KIR3DL1, KLC3, KLF12, KLF14, KLF2, KLHDC7A, KLHL35, KLK6, KMT5A, KRABD5, KRT17, KRT35, KRT40, KRT5, KRTAP8-1, L3MBTL4, LAMA3, LAMP1, LARP4, LBH, LCAT, LENEP, LENG9, LMF1, LPAR2, LPIN3, LRRC37A3, LRRC3B, LRRN2, LYG1, LYPD6B, MAGEC2, MAGI1, MAGI2, MAP3K3, MAPK1, MAPK10, MARCO, MARVELD3, MASP1, MAST4, MAU2, MBP, MCCC2, MCL1, MDM2, MED23, MEGF10, MERTK, METTL15, MGAT3, MGAT4A, MGP, MICAL2, MIS18A, MLNR, MORN5, MPL, MPPED2, MPV17L, MROH2A, MROH2B, MRPL41, MS4A15, MS4A6A, MSTO1, MTFR2, MTMR7, MUC12, MUC3A, MUC7, MXRA7, MYCN, MYCT1, MYL12A, MYO19, MYO9A, MYORG, NAA35, NANOG, NAP1L4, NCKIPSD, NDUFS4, NECTIN1, NFATC2, NFKBIL1, NINJ2, NKTR, NLRP2, NOMO3, NPRL3, NRAP, NRN1, NRXN1, NUDT12, NUDT17, NUDT4, NUP188, NUP43, NUPR1, NXPH2, OBI1, ODF4, OR1A2, OR2B3, OR2H1, OR5H1, OR6B1, P2RX7, P4HA2, PAAF1, PAOX, PAPLN, PAPPA, PAQR9, PARP15, PATJ, PATZ1, PAX7, PAX8, PBX1, PCNX3, PCSK9, PCYT2, PDE6A, PDLIM5, PDPK1, PDZK1, PER3, PEX11A, PHF20L1, PHLDA3, PIAS2, PICALM, PIDD1, PIGG, PIGL, PITHD1, PLCXD1, PLEKHA7, PLXNB3, PODN, PODXL2, POLH, POLN, POM121, PON1, POSTN, POU3F1, POU5F2, PPA2, PPIA, PPIH, PPL, PPP1R37, PPP2R2C, PRKAG2, PRKCB, PRKCZ, PRMT2, PRMT8, PROM2, PRPF31, PRPF40A, PRRX2, PRSS35, PSEN1, PSG1, PSG4, PSORS1C1, PTCD2, PTGDS, PTGER2, PTGR3, PTPRC, PTPRF, RAB11FIP4, RAB3C, RAB42, RALB, RARRES2, RASA4, RASAL1, RASL11B, RASSF9, RBM43, RBP2, RBPMS, RENBP, RFFL, RFLNB, RFX2, RFX4, RGN, RGS1, RGS4, RGSL1, RHBDL2, RHOD, RIBC1, RIPK4, RIPPLY1, RNF187, RNF43, RPS6KC1, RSPH1, RSPH14, RTF2, RUFY3, RUNX3, S100A2, S100A4, SAMD10, SAXO4, SBF2, SBNO2, SCGB1D2, SCLT1, SCML4, SDHD, SEC24D, SEMA3D, SERP2, SERPINB9, SERPINF1, SFTPC, SFXN4, SH2D3C, SIRPB2, SIX2, SIX5, SKAP2, SKIL, SLC15A2, SLC22A1, SLC22A23, SLC22A5, SLC22A8, SLC24A2, SLC25A29, SLC25A35, SLC25A41, SLC25A48, SLC27A5, SLC2A6, SLC35E1, SLC37A1, SLC44A2, SLC60A2, SLC6A17, SLC9A9, SLCO5A1, SLITRK4, SMARCA1, SMU1, SNAP25, SNX25, SOCS7, SORBS2, SORCS2, SOST, SOX3, SP3, SPATA13, SPATA18, SPATA6, SPG11, SPON2, SPTAN1, SRC, SSH1, SSPN, ST3GAL3, ST6GAL2, ST6GALNAC2, ST8SIA5, STAB1, STAB2, STAT1, STK32A, STOML1, STRBP, STXBP4, SUN3, SUSD4, SVEP1, SYNDIG1L, SYNRG, SYT14, SYT3, TAAR9, TAB3, TACC3, TADA1, TAF1, TAFA2, TAS2R10, TAS2R38, TAS2R45, TBC1D30, TCAF1, TCAF2, TCF3, TCL1B, TCP11L2, TEF, TESPA1, TEX46, TF, TFAP2E, TFCP2L1, TFDP1, TGFB2, TGFBR1, THADA, THAP6, THBS1, TIA1, TIAM2, TIGD4, TIPE2, TLK1, TLR2, TLR5, TMCO5A, TMED3, TMEM127, TMEM165, TMEM185B, TMEM221, TMEM242, TMEM248, TMEM50B, TMEM59, TMEM63A, TMEM67, TMPO, TNFAIP6, TNFRSF9, TNFSF10, TNFSF4, TNR, TNRC6A, TNRC6B, TOGARAM2, TP53I11, TPD52L1, TPGS1, TRAIP, TRAPPC2L, TRDN, TRIM22, TRIM29, TRIM4, TRIM55, TRIM7, TRIQK, TRNAU1AP, TRPM7, TRPM8, TSC22D2, TSC22D3, TSNARE1, TSPAN1, TSPOAP1, TTBK2, TTLL11, TUBB2B, UBE2J2, UBE2U, UBR4, ULBP1, ULK2, UNC5B, UPK3B, UROC1, USP49, VAC14, VCAM1, VCAN, VCX2, VIPAS39, VSTM2L, VSTM4, VSX1, WDFY4, WDR19, WDR59, WDR90, WNT16, WT1, XK, XNDC1N, YJEFN3, ZBTB32, ZBTB43, ZBTB7A, ZBTB8B, ZCWPW2, ZDHHC2, ZDHHC5, ZFP3, ZFYVE1, ZKSCAN7, ZMYND11, ZNF10, ZNF114, ZNF233, ZNF235, ZNF253, ZNF286A, ZNF345, ZNF347, ZNF41, ZNF415, ZNF431, ZNF436, ZNF440, ZNF449, ZNF506, ZNF546, ZNF583, ZNF616, ZNF668, ZNF677, ZNF682, ZNF709, ZNF727, ZNF736, ZNF765, ZNF783, ZNF81, ZNF813, ZNF814, ZNF829, ZNF836, ZNF865, ZNF880, ZNF99, ZNRF4, ZSCAN18, ZSCAN30
Column: 5211329.f2.txt--symbol
Caption: Table S2: list of downregulated expressed mRNAs in breast cancer bone metastasis samples from the GSE137842 dataset  Click here for additional data file

Paper: PMC9482681
